Gene lists read by software from the paper's tables and supplementary files (Rummagene). Names were converted to human gene symbols, whatever the organism studied; row order is not kept.

Genes (89): AKT1, AKT2, AKT3, BACH2, BATF, BCL6, BTLA, CD160, CD244, CD247, CD274, CD28, CD3D, CD3E, CD3G, CD8A, CTLA4, DNMT3A, DNMT3B, DNMT3L, EGR1, EGR2, EGR3, EZH2, FOS, FOXO1, GATA3, HIF1A, HRAS, ICOS, ID2, ID3, IFNAR1, IFNAR2, IFNGR1, IFNGR2, IL12RB1, IL12RB2, IL2, IL21R, IL2RA, IL2RB, IRF4, JUN, JUNB, JUND, KDM6B, KRAS, LCK, LEF1, MAPK1, MAPK3, MAPK8, MTOR, MYC, NFATC1, NFATC2, NR4A1, NR4A2, NR4A3, NRAS, PDCD1, PPARGC1A, PRDM1, PRKCQ, REL, RELA, RELB, RUNX3, SLC39A14, SLC39A8, STAT1, STAT2, STAT3, STAT4, TBX21, TCF3, TCF7, TET1, TET2, TET3, TIGIT, TNF, TNFRSF1A, TNFRSF1B, TNFRSF9, ZAP70, ZEB1, ZEB2
Column: 41598_2020_58600_MOESM1_ESM.docx-0-Source
Caption: mechanisms can limit T cell responses to tumors and immunotherapies1 (summarized in Supplementary Fig. **S1**)  Supplementary Figures and Tables

Genes (86): AKT1, AKT2, AKT3, BACH2, BATF, BCL6, BTLA, CD160, CD244, CD247, CD28, CD3D, CD3E, CD3G, CD8A, CXCR5, DNMT3A, DNMT3B, DNMT3L, EGR1, EGR2, EGR3, EOMES, EZH2, FOS, FOXO1, GATA3, GZMA, GZMB, HAVCR2, HIF1A, HRAS, ID2, ID3, IFNGR1, IFNGR2, IL2, IL2RB, IRF4, JUN, JUNB, JUND, KLRG1, KRAS, LAG3, LCK, LEF1, MAF, MAPK1, MAPK3, MAPK8, MTOR, MYC, NFATC1, NFATC2, NR4A1, NRAS, PDCD1, PIK3CA, PIK3CB, PIK3CG, PPARGC1A, PRDM1, PRF1, PRKCQ, REL, RELA, RELB, RICTOR, RPTOR, RUNX3, SLC2A1, SLC2A2, SLC2A3, SLC2A4, SLC2A5, STAT1, STAT2, STAT3, STAT4, TBX21, TCF3, TCF7, TNF, ZAP70, ZEB2
Column: 41598_2020_58600_MOESM1_ESM.docx-0-Target
Caption: mechanisms can limit T cell responses to tumors and immunotherapies1 (summarized in Supplementary Fig. **S1**)  Supplementary Figures and Tables

Genes (28): AKT1, BACH2, BATF, BCL6, BTLA, CTLA4, EOMES, FOXO1, HAVCR2, HIF1A, ID3, IL21R, IL2RA, IRF4, LAG3, MTOR, MYC, NFATC1, NFATC2, NR4A1, PPARGC1A, PRDM1, RUNX3, TBX21, TCF3, TIGIT, TNFSF9, ZEB2
Column: 41598_2020_58600_MOESM1_ESM.docx-1-Source
Caption: mechanisms can limit T cell responses to tumors and immunotherapies1 (summarized in Supplementary Fig. **S1**)  Supplementary Figures and Tables

Genes (29): AKT1, BACH2, BATF, BCL6, BTLA, CD160, CTLA4, CXCR5, EOMES, FOXO1, HAVCR2, HIF1A, ID2, ID3, IL2RA, IRF4, JUN, KLRG1, LAG3, MTOR, MYC, NFATC1, NR4A1, PPARGC1A, PRDM1, PRF1, TBX21, TIGIT, ZEB2
Column: 41598_2020_58600_MOESM1_ESM.docx-1-Target
Caption: mechanisms can limit T cell responses to tumors and immunotherapies1 (summarized in Supplementary Fig. **S1**)  Supplementary Figures and Tables

Paper: PMC7002445
